Paper: PMC9080115
Source: Rummagene, which extracts columns of genes from supplementary tables. Genes are given as human symbols even where the study used another organism, and not in the table's order.

Column: RA-008-C8RA00081F.nxml--Sample_1
Caption: Twenty-five batches of Usnea samples (**Table 1**)  Information on the 25 batches of Usnea samplesS13S14S15S16S17S18S19S20S21S22S23S24S25
Genes (11): RPS13, RPS15, RPS16, RPS17, RPS18, RPS19, RPS20, RPS21, RPS23, RPS24, RPS25
